Paper: PMC10806268 (part 115 of 167)
Source: Rummagene, which extracts columns of genes from supplementary tables. Genes are given as human symbols even where the study used another organism, and not in the table's order.

Column: mmc5.xlsx-h_all_v2022_1_Hs_symbols-Unnamed_456
Genes (403): ABCA10, ACCSL, ACTC1, ACTG1, ADAM2, ADGRE3, ADNP2, ADRA2B, AHI1, AIPL1, AKIRIN2, ALK, ALMS1, ALOX5, ANKLE2, APC, APOE, AQP1, AQR, ARHGAP12, ARHGAP8, ARID1B, ARL1, ARL3, ARRB2, ASAH1, ASPN, ASS1, ATG12, ATM, ATXN7, AUP1, AVPR1A, AXL, AZGP1, BAIAP2L2, BBS2, BCL10, BCL2, BCR, BDKRB1, BICRA, BIRC6, BOK, BTK, C1QTNF8, CACNA1S, CALM1, CAMK2D, CAMK2G, CAPZB, CARD9, CASP3, CASP4, CATSPERZ, CAV2, CAV3, CBFB, CCDC69, CCIN, CCL23, CCL5, CCNK, CD2, CD28, CD2AP, CD4, CD70, CDKL5, CDY1B, CEMIP2, CFAP45, CHD5, CHMP2B, CHST7, CIP2A, CLDN17, CLEC2B, CLIP3, CNNM4, CNOT9, CNTF, COA8, COX7C, CPNE1, CRTAM, CSRP3, CTDSPL2, CUL3, CUX2, CXCL10, CXCL12, DAPK2, DARS2, DCLRE1C, DERL3, DHRS7B, DISC1, DKK1, DKK3, DNMT3L, DOC2B, DUSP22, DYNLT1, EDC3, EGLN1, EIF2B3, EPB41L5, ERBB4, F11R, FADD, FBXL8, FBXO10, FBXO11, FBXO6, FBXW8, FEZF2, FGF20, FGF21, FNIP1, FOXE3, FOXP1, FSHB, FUT7, FXYD2, GAB2, GABRG2, GATA4, GGPS1, GHR, GHRL, GJB7, GLRA1, GLRA2, GNAT1, GNAZ, GNL3L, GPATCH2, GPD1L, GPR149, GPR68, GPSM2, GPX1, GRHL1, GRIK4, GRP, H3-3B, HCK, HCN1, HIP1, HLA-DRA, HNRNPAB, HNRNPU, HOXB3, HRAS, HSF1, ID4, IFITM5, IFNG, IGF2, IL15RA, IL1A, IL36B, IL4R, IL7R, INS, INSIG2, INSR, IRS1, ISL1, ITCH, ITGA2B, ITGA7, ITGAM, ITGB6, ITIH1, JAK3, JMJD4, KAT2B, KCNJ3, KCNK4, KCNS3, KDM6A, KDR, KIF14, KIF5C, KPNA6, KRAS, KRT77, LAMTOR1, LAPTM4B, LCE2C, LDB2, LDLRAP1, LEP, LEPR, LEPROT, LHX4, LOXL2, LRP1, LTF, LYL1, LYN, MAGI1, MAP1LC3A, MAP1S, MAP3K7, MAP6, MAPK8IP3, MAS1, MCUB, MECR, MEFV, MFSD2A, MIF, MLIP, MMP2, MOB3B, MPC2, MRNIP, MRPL50, MSH2, MSMO1, MSR1, MT-CYB, MT1HL1, MTOR, MUL1, MYD88, MYL2, MYO1C, MYOCD, NAV3, NCBP1, NCF2, NEDD4, NEFH, NEK11, NFATC2, NFKB1, NFKBIA, NHEJ1, NLRP10, NOTCH1, NPM1, NPPB, NPY1R, NR4A1, NR5A2, NUBPL, NUDT11, NUP88, OCRL, OPHN1, OR10A4, OR10D3, OR10H5, OR3A3, OSM, OXTR, P2RX7, P2RY12, PAG1, PANK2, PARG, PARS2, PDGFA, PGAM4, PGK2, PICK1, PKN1, PLA2G4A, PLEC, PMM2, POMT2, PPARD, PPFIA3, PPM1B, PPM1F, PPP1R16B, PRKCZ, PRKD1, PRND, PRR5L, PSEN1, PSMA7, PTBP2, PTGIS, PTH, PTPN23, PXK, RAB11A, RAB33B, RAB3A, RAB6A, RARB, RBM22, RBM4, RCN3, RCVRN, RELN, RHOT2, RHOU, RIPPLY1, RNF19A, RNF40, RPL26, RPS14, RPS28, RRM2, RRS1, RTN4R, RTP4, RUNX2, S100A12, SCGB2A1, SCN4B, SCO2, SEC16B, SEPTIN2, SERINC5, SERPINF2, SH3BP2, SH3GLB1, SIN3A, SKA1, SLC16A1, SLC26A6, SLC29A2, SLC4A11, SLC5A7, SLC6A9, SLC8A1, SMAD3, SMC6, SNAI1, SNCA, SNX4, SOD2, SORL1, SOS1, SOSTDC1, SOX9, SPAG6, SPATA31C1, SPATA6L, SREBF1, ST3GAL2, STAT3, STK38L, STRA6, STYXL1, SUDS3, SYCE2, SYTL4, TAC4, TADA2B, TAS2R41, TBXA2R, TCOF1, TFCP2, THBS1, TIAM1, TIMM21, TIPIN, TLL1, TLR2, TMBIM6, TMEM108, TMEM38B, TNFRSF14, TNFSF11, TNRC6A, TOP2B, TRIM25, TRIM63, TRIO, TRIP13, TRNP1, TSHR, TUBA1A, TUBB, TUBB2B, TXN2, UBE2B, UBR4, UFD1, UNG, USH2A, USP27X, VIRMA, VPS29, WNT8A, XBP1, XRCC2, YBX2, ZCCHC2, ZCRB1, ZDHHC20, ZEB2, ZFP36L2, ZNF585B, ZNF780A

Column: mmc5.xlsx-h_all_v2022_1_Hs_symbols-Unnamed_457
Genes (404): AACS, AAR2, ABCA5, ABHD4, ABHD6, ABL1, ACACB, ACLY, ADAM20, AFAP1L2, AHCTF1, AHNAK, AIFM1, AKIP1, ALK, ALS2, ALX4, AMBP, ANGPT1, ANO1, ANXA2, ANXA7, AP3D1, APOF, APP, AQP4, ARHGAP28, ARHGEF6, ARL8B, ATAD5, ATP1A1, ATP2A1, ATP2A2, ATP5F1C, ATP5PO, AUNIP, AUTS2, BBS7, BDNF, BICD1, BMP4, BMP6, BMP7, BPY2B, CALM2, CAMK2N1, CAPN3, CASR, CCL23, CCL24, CCL7, CCM2, CD5, CD63, CD74, CD80, CDH1, CDHR2, CDY1, CERS2, CHMP6, CLEC4D, CLEC7A, CLRN1, CNNM3, COG5, CUL2, CXCL17, CXCL9, CXCR3, CXCR4, DDX3X, DEFB124, DKK2, DKKL1, DLGAP2, DNAAF11, DNAAF19, DNMT3L, DONSON, DYRK2, E2F8, EDA, EIF2B2, EPS15L1, ETNK2, EXO5, FBXL7, FBXO4, FBXO48, FBXO9, FCHSD1, FGF18, FGF20, FGF21, FHOD3, FMR1, FOXJ1, FUT1, FYN, GABRG3, GAK, GATA6, GBA1, GCG, GCM2, GFM1, GHSR, GLG1, GLRA2, GLRB, GNAT2, GNB1, GORAB, GPR61, GPS2, GRB7, GRIK5, GRPEL1, GRPR, H1-1, HAND1, HCLS1, HEATR5A, HERC5, HIKESHI, HKDC1, HLA-DRB1, HMX1, HNRNPD, HOXB4, HPF1, HRAS, HRK, HSF2, HSPA1A, HYAL2, HYAL3, HYOU1, IER3IP1, IFNGR2, IFT57, IGF1R, IGFBP2, IL10, IL10RB, IL17RA, IL36A, IL6, IL9, IMPA1, INPP4A, INPP5K, INSR, IQGAP1, IRAK1, ITGA1, ITGA2, ITGAL, ITGAV, ITGB7, ITIH2, JAGN1, JAK1, JARID2, KALRN, KBTBD2, KCNIP4, KIF20B, KIF7, KIT, KLF5, KRT1, LAG3, LAMA2, LAMTOR1, LCE2D, LIF, LPIN1, LRP10, LRP4, LY9, MAD2L1, MAGI2, MAP4K2, MAPK7, MAPT, MBP, MED21, MEF2C, MET, METTL3, MEX3D, MICU3, MMP12, MMP8, MOSPD3, MPC2, MRNIP, MRPL22, MRPS18A, MSH3, MSN, MSX2, MT-ND4, MTMR6, MTOR, MTRFR, MUS81, MXD1, MYO7A, MYOCD, MYOD1, NCK1, NDE1, NDFIP2, NDUFB11, NEFL, NFIL3, NFKBIA, NFKBIB, NGDN, NIPSNAP2, NOTCH2, NR5A2, NRCAM, NUDT19, NUPR2, NXT2, OAZ3, OPA1, OPRD1, OR13G1, OR52N1, OR6A2, OR6V1, OXCT1, OXGR1, P2RY1, P2RY4, PCYT1B, PDGFRA, PEX5, PHAX, PHKA1, PICK1, PIEZO2, PIP4K2B, PIWIL3, PKN1, PLA2G4C, PLA2G5, PLP1, PLPP3, PLXNA1, PNPLA4, PPARG, PPM1A, PPM1G, PPP1R12A, PPP1R16B, PPP1R8, PRDX2, PRKCD, PRKCZ, PRMT8, PRPF18, PRRC2C, PRSS8, PSEN1, PSMD2, PTHLH, PTPA, PTPN11, PTPN23, PUM1, PXK, RAC1, RB1, RBM25, RBSN, RDH11, REN, RET, RGMA, RHOC, RILP, RMDN3, RNF125, RPL35, RPS18, RRAD, RRP36, RSAD2, RTTN, SARS1, SART3, SC5D, SCGB2A2, SCN5A, SDF2L1, SEPSECS, SEPTIN2, SEPTIN6, SERPINB3, SESTD1, SFRP1, SFRP2, SH2D1A, SH3BP1, SHISA6, SIN3A, SLC27A1, SLC4A2, SLC6A3, SLC7A3, SLC7A5, SMAD4, SMAD7, SMARCA5, SNRNP200, SNRNP25, SNTA1, SNX25, SOD1, SOS1, SOX10, SOX4, SPAG4, SPC24, SPIN2B, SREBF2, SRF, SSBP2, ST18, ST3GAL4, STING1, STK11, STON2, STXBP4, SULT1C3, SYPL2, TAOK1, TAOK2, TAS2R43, TBC1D10B, TBC1D22A, TBX1, TCP1, TEAD3, TEC, TENM2, TERT, TFDP1, TFPT, TGFB2, TGS1, THBS1, THBS2, TKFC, TLE1, TLL2, TLR4, TMPRSS3, TNFAIP3, TNFRSF18, TNFRSF21, TNFSF11, TOMM40L, TPBG, TPX2, TREML2, TRIM14, TRIM17, TRIM72, TRPM4, TSKU, TTC19, TTK, TTLL2, TTLL3, TTYH1, TUBA1C, UBXN4, UGGT1, UPF3B, USP1, USP24, UTY, VILL, WASF1, WDR1, WEE2, WNT8B, WRN, XDH, XRCC3, YJU2, ZBTB4, ZC3H12A, ZMYND8, ZNF385A, ZNF510, ZNF575

Column: mmc5.xlsx-h_all_v2022_1_Hs_symbols-Unnamed_458
Genes (406): ABCB11, ABL1, ACOXL, ACSF2, ACSS1, ACTR5, ADAM21, ADAM22, ADAMTS1, ADISSP, AIRE, ALDH4A1, ALS2, AMIGO1, ANAPC15, ANAPC2, ANGPT1, ANXA9, AR, ARF1, ARHGEF40, ASPM, ASTN1, ATAD3A, ATP1A2, AVPR1A, BACE1, BMPR2, BPY2C, BRIP1, BRSK2, BTBD8, BUB1B, CALM2, CALM3, CASR, CCL16, CCL25, CCL8, CCNP, CD3E, CD68, CD74, CD81, CD86, CEACAM1, CEP70, CHMP1A, CHMP7, CHTOP, CLASP1, CLTB, CNNM1, CNTNAP4, CREG1, CRIPTO, CUL1, CXCL8, CYRIB, CZIB, DDI2, DDR2, DDX18, DDX31, DEFB130A, DHX35, DIABLO, DIP2A, DISC1, DLGAP1, DPYSL5, DSTYK, DTNBP1, DYNC2I1, EFHD2, EGR3, EID3, EIF2B5, EIF4A3, EIF6, ESRP1, F2RL3, FAF2, FANCL, FAU, FBXO11, FBXO5, FBXO8, FEZ1, FGF16, FGF21, FGF23, FIGNL1, FKBP8, FLNA, FLRT3, FOXB1, FUT2, FYB1, FZD4, FZD9, GABRP, GBA1, GCG, GCGR, GLA, GLRB, GNAZ, GNRHR, GRB10, GSK3B, GSTA2, GUCY2D, H3C13, HADHA, HAP1, HCFC1, HDAC2, HES5, HIBCH, HIGD1A, HIVEP3, HLA-A, HLA-G, HMX2, HOXA2, HOXB5, HPX, HRG, HSD17B12, HSF4, HSP90AA1, IFI16, IFIT5, IFNA21, IFNAR2, IFNE, IFT54, IGF2, IL12B, IL13, IL9R, INPP5A, INS, IQGAP1, ISL1, ITGA3, ITGAM, ITGB1, ITGB8, ITIH3, JAK2, JUN, KANK2, KAT2A, KAT2B, KBTBD7, KCNK2, KIF6, KITLG, KLF4, KLHL7, KLK7, KMT2E, KRAS, LAMA3, LAMP1, LAMTOR1, LAMTOR3, LCE3A, LDHA, LEMD2, LIFR, LILRA5, LPA, LRP10, LRP5, LRPAP1, LRRC26, LRRC4C, LYL1, MAD2L1, MAGEH1, MAGI1, MAGOH, MAK, MAP1S, MAP3K20, MAP3K4, MARK1, MCOLN2, MCPH1, MDK, MED1, MED12, MED17, MED24, MICAL1, MKS1, MLXIP, MME, MMP1, MMP12, MPC1L, MRPS10, MRPS2, MSH4, MT-ND5, MTA1, MYB, MYDGF, MYG1, MYO16, MYOG, NANS, NAV2, NDUFC2, NEB, NEDD4, NEK2, NELL2, NFKBIB, NFKBIL1, NGDN, NKG7, NMI, NOG, NOTCH3, NOX4, NPPA, NPR1, NR5A1, NSD2, NT5C2, NUDT15, NUGGC, NUP62, NXF1, OPRK1, OR1D4, OR2A12, OR5AL1, OR6N1, ORM2, OSBP, OXT, P2RY6, PAF1, PALLD, PARPBP, PAXBP1, PCDH17, PCLO, PDPK1, PGAM1, PHF10, PHKA2, PKDCC, PLA2G6, PLCB2, PLCE1, PLS1, POT1, PPP1R9B, PRAMEF6, PRELID1, PRKAB1, PRKCA, PRKCE, PRKCQ, PSEN1, PSMA8, PSMB1, PSME3, PSMG2, PTGS1, PTK2, PTTG1IP, PYDC1, RAB1A, RAB7A, RABEP2, RABGAP1, RABGEF1, RAC2, RAP1GAP, RARA, RASAL2, RGS12, RHOA, RHOD, RIBC2, RND2, RNF20, ROBO1, RPS19, RTP4, RUBCNL, RWDD3, S100A14, SAR1B, SCARB1, SCD, SCN1A, SCN7A, SDCBP, SDHA, SEC31B, SERGEF, SERPINE1, SETDB2, SFRP2, SIAH1, SIN3A, SIRT7, SKAP1, SLC25A4, SLC2A8, SLC30A5, SLC35B3, SLC35B4, SLC37A4, SLC43A3, SLC4A8, SLC6A13, SLC6A15, SLC6A3, SMAD7, SMARCA2, SNAP25, SNX25, SOD1, SOS1, SOX10, SOX4, SOX9, SP1, SPATA20, SPG7, SPHK2, SPI1, SPIN2B, SPOCK2, SRPRB, SSBP1, SSBP3, SSH3, STAR, STMN3, STRADB, SULT1A4, SYK, SYT15, TAF1D, TAS2R31, TBX2, TEC, TESK1, TET1, TFDP2, TFRC, TGFB1, TGFB3, THADA, THBS3, THNSL2, THOC1, THOC5, TIA1, TLE2, TM7SF2, TMEM102, TMPRSS2, TNFRSF11A, TNFSF10, TNNC1, TOMM7, TP63, TRAPPC9, TRIO, TTC5, TTLL1, TTN, UBTFL1, UFL1, UPF2, UPF3A, USP47, UVRAG, VCL, VDR, VPS28, WDR48, WNT10B, WNT3A, WRAP73, WWTR1, XDH, XPA, XRCC5, YEATS4, YTHDF1, ZBTB38, ZC3H12A, ZFR2, ZNF283

Column: mmc5.xlsx-h_all_v2022_1_Hs_symbols-Unnamed_459
Genes (399): ACLY, ACOT11, ACSBG1, ACTN2, ACTN3, ADAM17, ADAM22, ADGRA2, ADGRB3, ADTRP, AGAP9, AGO1, AHNAK, ALG5, ALOX12B, ANKRD17, ANO10, ANOS1, ANXA1, AOC1, APC, APOA1, APPL1, APPL2, ARHGEF2, ARK2C, ARL2, ARRB1, ATAD5, ATP1A3, ATP1A4, ATP2A2, ATP5F1B, ATP6V1A, ATP6V1C1, B2M, BAK1, BARHL2, BCAR3, BCL10, BCL2L13, BEST4, BMI1, BOLL, BTG4, C19orf12, C1QBP, CALD1, CALHM2, CALM3, CAT, CATSPER3, CCDC28B, CCL11, CCL26, CCL4, CCL5, CD6, CD81, CDH5, CDK11A, CDK5R1, CDK5RAP3, CDY2A, CEACAM1, CHST9, CLDN22, CLIC4, CLMN, CMTR2, CNIH2, CNTN6, COL1A2, COLEC12, CRLS1, CRTAM, CTNNBIP1, CXCR2, CYB5R4, DCHS1, DDHD1, DDX50, DELE1, DEPDC5, DET1, DHX38, DIXDC1, DLG5, DNAAF11, DNAJC15, DRC1, DRG1, DYNAP, EEF2K, EIF2S2, ELMOD2, ERO1A, FASLG, FBXO6, FBXW7, FEM1A, FGGY, FLRT2, FOXA1, FOXC2, FRMD7, FUT3, FYN, FZR1, GALK1, GALNT3, GAS2L2, GBA1, GBX1, GCK, GLUL, GNB1, GNL3, GOLGA8N, GOT1, GPER1, GPR176, GRB14, GRIN1, GSPT2, GSTP1, HAND2, HBE1, HDAC1, HDAC3, HGF, HIPK2, HLA-B, HLX, HMGA2, HOXB6, HSP90AB1, HSPA1A, HSPA5, HTRA1, IFNGR2, IFNL1, IFT54, IGFBP1, IL10, IL17B, IL18RAP, IL36B, IMPG1, INPP4A, INPP5B, INS, INTS11, IQGAP1, IRS2, ITGA2B, ITGA4, ITGA5, ITGAV, ITGB2, ITIH4, JADE1, JAK3, KBTBD2, KCNE1, KCNK3, KHSRP, KIF26A, KIF5A, KIFC2, KIRREL2, KLHL22, LBP, LCE3B, LDHB, LDLRAP1, LEP, LHX2, LRRC8C, LTBP3, LTK, LYN, MAN1A1, MAP1A, MAP2K2, MAP2K5, MAP3K5, MARCHF1, MARCHF5, MARK3, MAST1, MAST3, MCAM, MECP2, MGMT, MMP2, MMP3, MNDA, MSH2, MSH5, MT-ATP6, MTA1, MTNR1B, MYB, MYF5, MYRIP, NAF1, NAGPA, NASP, NAT10, NCSTN, NDFIP1, NEDD9, NEU1, NFX1, NIPSNAP2, NLRP12, NOP53, NOS1, NOTCH2, NOTCH4, NOX1, NPR3, NR5A1, NSD2, NSUN3, NUDT15, NUP210L, ODAD2, OPRM1, OR10G6, OR1D4, OR2A1, OR2B3, OR2B8, OR51D1, OR51F1, ORC1, ORM1, OXA1L, OXTR, PAK1, PCLO, PCNT, PDCD1LG2, PDE5A, PDGFRB, PER1, PHKG1, PHLDB2, PID1, PIN1, PJA2, PLA2G10, PLA2G6, PLA2R1, PLCD1, PLXNA2, PNKD, PNPT1, PPL, PPP1R15A, PPP3CA, PRKAB2, PRKCG, PRKCZ, PSEN2, PSME4, PTCD1, PTGS2, RAB3A, RAB4A, RAB7B, RAB9B, RAP2A, RASGRP3, RASSF7, RBBP4, RBM4, RBX1, REXO2, RFNG, RHOA, RHOB, RHOG, RIBC2, RIC8A, RIN3, RIT2, RNF207, ROR2, ROS1, RPH3AL, RPL26L1, RPL29, RPS25, RPS6, RRP12, RSAD2, RTN2, RUNX3, RUSC1, SCAPER, SCARB2, SCN1B, SCN8A, SDC2, SDHB, SEMA3G, SEMA4C, SEMA5A, SERPINF1, SGCA, SH3BP5, SH3RF1, SHANK1, SIRT6, SKIL, SLC25A16, SLC26A6, SLC39A1, SLC61A1, SLC6A4, SLC6A9, SLC7A1, SMAD3, SMCHD1, SNAI2, SNCA, SNX30, SOX10, SOX2, SOX9, SPATA22, SPDL1, SPG11, SPINK1, SPP1, SPRED3, SPSB2, SRC, SSRP1, ST3GAL3, STARD3NL, STT3A, SULT1E1, TAS2R45, TBC1D24, TBX3, TEK, TENM2, TERF1, TFPI, TGFB1, TGFB1I1, TGFB2, TGFB3, TH, THBS4, TINF2, TLE3, TMEM87A, TNFAIP3, TNFRSF1A, TNFSF18, TNFSF8, TNNT2, TOX, TPRX1, TREM2, TRIM11, TRIM23, TRIM67, TRPC5, TRPC6, TTLL12, TTLL4, TTLL6, TUBA8, TUBB6, UBE2V1, UBQLN4, UGGT1, ULK1, UNC5A, USP47, VCP, VEGFA, VPS4B, VWC2L, WDR82, WNT11, WRAP53, XRCC1, YTHDC2, ZAR1, ZHX2, ZNF396, ZNF620

Column: mmc5.xlsx-h_all_v2022_1_Hs_symbols-Unnamed_460
Genes (407): ABCB11, ABRAXAS2, ACTN4, ADAM23, ADGRA2, ADGRD2, ADGRG1, AFG2B, AIDA, AKT1S1, ALOX15B, ALOX5AP, ANKRD1, ANKRD2, ANXA1, ANXA2, APEH, APPL1, AQP1, ARAP3, ARC, AREL1, ARFIP2, ARID1B, ARL2, ASB2, ASCL1, ATG5, ATM, ATP12A, ATP2A3, ATP6V1B1, AVPR1A, AZGP1, BABAM2, BBS7, BCL2, BCO2, BMP2, BOD1L2, BPI, C1GALT1, C1R, C5AR1, CACNG7, CADM3, CAMK1, CAMK2A, CAPRIN2, CCL13, CCL19, CCL27, CCL3L1, CCNB1, CD1D, CD276, CD34, CD38, CD74, CDC42, CDK13, CEP57, CHMP4C, COASY, COX4I2, COXFA4, CRPPA, CXXC1, CYP4X1, CYTH3, DDRGK1, DDX46, DEFB114, DGAT1, DIAPH1, DISC1, DNAAF19, DNAI2, DND1, DOCK5, DOK2, DPCD, DTNBP1, DUS1L, DUSP26, ECPAS, EIF2AK2, ELOVL5, EP400, ERMN, ESYT2, FAM162A, FAM168A, FASTKD4, FBXL8, FBXO4, FEZF2, FGF23, FKBP10, FLRT1, FOXA2, FOXE1, FOXJ3, FOXL2, FRMD7, FSCB, FSD1, FUS, FUT4, FZD2, GABRR1, GALK2, GAPDH, GAS2, GBX2, GCG, GCKR, GCSH, GEM, GNA11, GNA12, GNB2, GPC1, GPR171, GPR18, GRIA1, GRIN2A, H2BC1, HACL1, HAND1, HAS2, HCLS1, HDAC2, HLA-B, HLA-C, HMGB1, HOXB7, HPS6, HRH1, HSD17B11, HSPA1B, HSPD1, HTR1B, HTR3E, IFI6, IFNG, IGFBP5, IL12A, IL20, IL22, IL33R, IL36B, IL36R, INPP5B, INPP5D, INPP5K, IPO11, IRAK1, IRF8, IRS2, ITGA2, ITGA3, ITGAX, ITGB1, ITGB2, ITGB3, ITM2A, JADE1, JAK3, KANK2, KCNA1, KCNK13, KCNMA1, KIF26A, LAMA4, LCE3C, LCK, LDHC, LFNG, LHX9, LIMCH1, LIN9, LPCAT1, LPCAT4, LRP1, LRRC8D, LTF, LYN, MAD2L1, MAGOH, MANBA, MAP1B, MARCHF2, MARCHF5, MARCO, MCOLN3, MDK, MEFV, MEIS1, MET, MIB1, MMP12, MMP14, MMP26, MOG, MRRF, MSH4, MSN, MT-ATP8, MTCH1, MYF6, MYH9, NDEL1, NDFIP1, NDUFAF2, NDUFB11, NECAP1, NEFH, NFKB1, NGEF, NHLH2, NINJ1, NOL3, NOS2, NPAS1, NPY5R, NR1I2, NR2C1, NR3C1, NRDE2, NRP1, NRP2, NSMF, NUDT1, NUMA1, NUP35, NXT1, OGFOD1, OGT, OR13G1, OR2B8, OR2J1, OR4F5, OVOL1, P2RX1, P2RX3, P2RX7, PAFAH1B1, PAK2, PAX6, PCDHB16, PCID2, PDLIM1, PHB1, PHF19, PHIP, PHKG2, PI4K2B, PIDD1, PIH1D1, PINX1, PITPNM1, PLAAT2, PLCB1, PLXNB1, PNN, PNP, PPP1R10, PPP1R15A, PPP1R3G, PPP2R5B, PPP3CB, PRIM1, PRKACA, PRKCH, PRKDC, PRKN, PRKX, PRRT1, PSMB2, PSMD4, PSRC1, PTCD1, PTPN23, RAB14, RAB29, RAB3B, RAB5A, RBM20, RBMS1, RHEB, RHOC, RHOT1, RIPOR2, RNASE10, RND2, RNF31, RPE65, RPP25, RPS27, RPS6KB1, RYR2, SART1, SCN2A, SCN9A, SCP2, SDHC, SEMA5A, SEPTIN2, SERGEF, SERP1, SH3GL2, SHC4, SHROOM2, SIMC1, SIN3B, SLC16A1, SLC16A3, SLC17A5, SLC1A1, SLC25A33, SLC35B2, SLC43A1, SLC45A2, SLC4A9, SLC7A2, SLC9A1, SMAD4, SNCG, SNRPA1, SNU13, SOX11, SOX4, SP5, SPAG9, SPDYC, SPPL2B, SPSB4, SPX, SRC, SSBP3, STAM, STAT1, STT3A, STXBP5L, SUCLG2, SULT1A2, SURF1, TAL1, TANC1, TAOK3, TAS2R46, TBX20, TES, TESPA1, TGFA, TGFB2, TGFBR1, TGFBR2, THRA, THY1, TIMP1, TINAG, TLE4, TMEM175, TMEM38A, TNF, TNFRSF1B, TNFSF15, TNIK, TRAF2, TRIM23, TRIM44, TRIM73, TRPV1, TSKU, TUBB2A, TUT1, TXK, UBC, UFL1, UGT2A2, USP25, VPREB1, VPS28, VPS37C, WAS, WASF1, WASHC3, WDR54, WDR76, WHAMM, WNT1, WNT2B, XRCC3, YAP1, YES1, YTHDF3, YY1, ZBTB38, ZCWPW1, ZEB1, ZFYVE1, ZFYVE19, ZNF615, ZNF706, ZNRF3

Column: mmc5.xlsx-h_all_v2022_1_Hs_symbols-Unnamed_461
Genes (397): ABCC3, ABCC6, ABCG1, ACKR3, ACOT11, ACTN1, ACTN4, ACVR1B, ACVR2B, ADAM28, AKIRIN2, ALDOC, ALK, ALOX15, ANG, ANGPT4, ANO1, ANXA7, AOC1, AQP1, ARAF, AREG, ARHGEF2, ARRB2, ARRDC1, ARTN, ASPM, ATG5, ATP13A2, ATP1A4, ATP6V1B2, BAMBI, BARD1, BCL10, BDNF, BHMT, BIRC5, BMAL1, BMP4, BMPR1A, BOLL, BOP1, BRPF1, C1S, CA13, CALM1, CALM3, CALR, CAMK2B, CASK, CASP8AP2, CCL14, CCL21, CCL28, CCL3L3, CD1A, CD200, CDC5L, CDK5R1, CEP295, CHMP2B, CHMP4C, CHST11, CLDN18, CLEC7A, CLSTN2, CNNM4, CNOT9, CXXC1, CYP4F2, DCAF8, DCLRE1B, DDIT4, DDX19A, DDX54, DISP3, DMAC2, DNAI7, DNAJA3, DOK7, DTNBP1, EEA1, ELP2, ELP4, EML2, EPCAM, EPN1, FEZF1, FMO1, FOXA3, FUT5, FXR1, GAB2, GABBR1, GABRA5, GABRR2, GBA1, GCG, GCK, GDPD1, GFAP, GGA1, GHITM, GNA12, GNB2, GNB3, GP9, GPD1, GRHL2, GRID2, GRIN2B, GRXCR1, H2AX, H3-3A, HAND2, HAUS3, HAUS4, HCN1, HDAC1, HEG1, HES5, HIP1R, HLA-DMA, HMGB2, HOXB9, HRH2, HSD17B12, HSD17B14, HSD17B4, HSPE1, HTR3A, HVCN1, IFNGR1, IFT172, IFT38, IKBKG, IL10, IL12B, IL18R1, IL37, IMPACT, INPPL1, INSR, IRAK2, ITGA5, ITGB1BP1, ITGB2, ITGB4, ITPA, ITPKA, KARS1, KCNK12, KCNMB1, KIF21B, KITLG, KLHL21, KLHL22, KLHL6, KMT5A, KNTC1, LAMA5, LCE3E, LCP2, LDB1, LEP, LGR6, LHX6, LIF, LIN7C, LNPEP, LPIN1, LRP1, LRP6, LRRC10, LRRC24, LRRC32, LSM10, LSM14A, MACROH2A1, MAD2L1BP, MAFG, MAP1A, MAP2, MAPK7, MAPKAP1, MAPKAPK2, MASP1, MATR3, MBNL3, MECP2, MEIG1, MEIS2, MFSD2A, MNDA, MOSPD1, MT-CO2, MTA3, MTCH2, MTM1, MTOR, MTRR, MYO10, MYOC, NBR1, NCK2, NECTIN3, NEDD4, NEK1, NEUROD1, NFAM1, NKG7, NME2, NMRK2, NOC2L, NODAL, NOL9, NOS3, NR3C2, NRG1, NRP1, NRROS, NSD2, NSDHL, NSF, NTRK1, NUPR1, ODF1, ODF2L, OFD1, OGT, OLAH, OR1J1, OR2A4, OR2J3, OR2L5, OR4F29, OSBPL3, OSGEPL1, OTOP3, P2RX4, P2RX6, PAFAH1B1, PAK2, PAM, PARL, PARP6, PCM1, PDHX, PDPK1, PEX5L, PIDD1, PIGF, PIK3CB, PKIA, PLA2G6, PLD1, PLD3, PLXNB2, PLXNB3, POLR2A, PPP1CA, PRKCI, PRKD2, PRKG1, PRL, PRPF31, PRR7, PRTFDC1, PSMB3, PSMB4, PTGES, PTN, PTPRA, PTPRQ, RAB3IL1, RAB43, RAB5B, RAB6A, RAB8A, RBMS2, RCC1L, RDX, REEP5, REST, RHO, RHOT1, RIPK1, RNF111, RNF14, RPL13, RPS6KB1, RPTOR, RRP8, RSPO1, SCN10A, SCN1A, SCN3A, SDHD, SEPTIN5, SERPINA1, SH2B1, SHH, SIK2, SKI, SLC11A2, SLC15A3, SLC1A3, SLC25A5, SLC4A11, SLC5A7, SLC7A11, SLC7A7, SLC8A2, SMARCA4, SMO, SOCS2, SOD1, SOX4, SOX9, SPAG8, SPDYE4, SPINK1, SPINK6, SPINT1, SRC, SRD5A1, SRI, SRPX2, SRSF9, ST8SIA1, STARD13, STAT3, STMN4, SUCLG1, SUCNR1, SULT1A1, SUPT20H, TAFAZZIN, TAGLN3, TAS2R30, TCF15, TCF3, TESC, TFAP2E, TGFB1, THAP1, THBS1, THRB, THY1, TIAM1, TIGAR, TIMP2, TLE6, TLR2, TLR7, TMEM100, TMEM102, TMEM38B, TMEM63A, TMEM79, TNF, TNFSF12, TP53, TRAF1, TRIM68, TRPC1, TRPM2, TSKU, TSR2, TYK2, UBE2D2, UBE3A, ULK3, USP44, USP5, VPS13C, VPS9D1, VXN, WASL, WFS1, WNT5A, WNT9A, XRCC5, XRCC6, YBX1, YTHDF3, YWHAZ, ZBED3, ZBTB1, ZBTB38, ZCWPW1, ZDHHC1, ZDHHC2, ZKSCAN3, ZNF451, ZNF620, ZNF841

Column: mmc5.xlsx-h_all_v2022_1_Hs_symbols-Unnamed_462
Genes (398): ABCA4, ABCC11, ABRAXAS1, ACP3, ACSBG2, ACTR10, ADAM15, ADAM29, ADAM9, ADGRG1, AIFM2, ALK, AMFR, ANGPTL4, ANKRD27, ANO7, ANTXR1, APEX1, APOA1, APOA2, APP, APPL1, ARFIP2, ARHGEF7, ATG9A, ATP1A1, ATP1B1, ATP2B1, ATP5F1D, ATP5MGL, ATP6V1G3, B2M, BCL2, BCL6B, BDKRB2, BIRC7, BLOC1S1, BMP10, BOLA2, BRCA1, BRD7, BRSK1, BSX, BUB1B, C1QBP, C2, CABP4, CADPS, CALHM1, CALR, CASD1, CASR, CAVIN1, CBFA2T2, CCDC22, CCDC88A, CCL15, CCL3, CCL3L3, CCL5, CCNB3, CCND2, CD1C, CD1D, CD248, CDON, CDS2, CEACAM6, CEP85, CER1, CERS2, CERS3, CHMP7, CHTOP, CKMT1A, CLIP3, CLOCK, CNNM3, COPS5, COPS7A, CTC1, CTDP1, CYRIA, DBF4B, DDX21, DEK, DHX58, DIAPH3, DIRAS3, DNAH1, DNAJB9, DND1, DRC4, DSCC1, EBF3, EHD4, ELP3, EMC4, EPHA10, ESPL1, EXPH5, FCHSD1, FEZF2, FLRT3, FOXG1, FOXH1, FSHB, FTH1, FUT6, FZD2, GALR1, GAMT, GCSH, GJA10, GNAI2, GNG3, GPAM, GPLD1, GPM6A, GPR37, GREM1, GRIN1, GRIN2C, H2AC20, H2AC25, HACL1, HAO2, HDAC2, HECW2, HES5, HLA-A, HLA-DMB, HMOX1, HNF4A, HOXC4, HSPB1, HTT, ICE1, ID4, IFT172, IFT20, IGF1, IHH, IL12A, IL12RB1, IL13, IL36A, INSIG1, IRAK1, IRF8, ITGA4, ITGAV, ITGB3, ITGB5, ITPR3, ITSN2, JAK2, JAK3, KCNA5, KCNH6, KCNJ8, KCNQ1, KIDINS220, KIF5B, KLF4, KLF7, KLHL22, KLK7, L1CAM, LAMB1, LAMP3, LAPTM4A, LEP, LGMN, LIPC, LMOD2, LRP11, LRP2, LRP5, LRP6, LRRC4, LSG1, LTBP4, LTF, LYN, MAFF, MAG, MAP1LC3B, MAP4, MEF2C, METTL4, MID1, MIF, MMP2, MNS1, MPL, MPV17L, MSRB1, MTCL1, MTHFD1, MTHFD1L, MTMR14, MTOR, MUTYH, MYO15A, MYOD1, NAGLU, NCOR1, NDFIP1, NEFL, NEK2, NF1, NLRP2, NOS2, NOS3, NOTCH1, NPHP4, NPRL3, NR1D1, NR4A2, NR6A1, NSMF, NT5C1B, NTRK2, NUDT1, NUPR1, ODAD2, ODF2, ONECUT2, OR14J1, OR1B1, OR4K1, OR6Y1, P2RX7, PARM1, PCDH19, PCDH7, PCSK1, PCSK9, PHKG2, PI3, PIK3C2A, PIK3CG, PKN1, PLCB1, PLXNA3, PML, PNPT1, POGLUT1, POLR1H, PPARA, PPIA, PPIP5K2, PPP1R1B, PPP6C, PRIM2, PRKAG2, PRKCB, PRKCD, PRLR, PROX1, PSMA1, PSMB4, PTPN1, PTPRD, PTPRO, QRSL1, RAB11FIP5, RAB13, RAB27B, RAB6B, RADX, RBM19, RBMY1A1, REG3A, RFWD3, RGS2, RIN1, RND1, RNF10, RNF167, RNF207, RNF41, RNFT2, RPLP1, RPS7, RRM2B, RSL1D1, RSL24D1, RTN4, S100B, SAMD12, SAV1, SCN1B, SCN4A, SCNN1A, SCOC, SDC4, SEC31B, SEM1, SEMA6A, SEPTIN4, SEPTIN8, SERGEF, SERPIND1, SH3PXD2A, SIRT4, SKP1, SLC10A7, SLC12A8, SLC15A3, SLC25A46, SLC25A6, SLC26A2, SLC47A1, SLC4A3, SLC6A18, SLC8A1, SLIT1, SMAD6, SMG1, SMPD3, SNAI1, SNPH, SOAT1, SOX11, SOX13, SOX9, SPHK1, SPP1, SPRY4, SPTLC3, SRC, SRD5A1, SRF, SRR, SSTR3, STAT5B, STIL, STK38L, STN1, SUCLA2, SULT1A3, SVBP, SYNDIG1, SYNJ1, SYNJ2BP, TAF15, TAFA3, TAS2R19, TBC1D15, TCF7, TFAP2A, TFB2M, TFIP11, TFPT, TGFB2, THAP1, TIMP3, TIPRL, TLR4, TM7SF2, TMEM100, TMEM38B, TNF, TNFAIP3, TNFRSF13C, TNFRSF21, TOMM70, TPCN1, TPR, TRAF2, TRIM15, TRIM24, TRIM74, TRPC3, TRPV1, TTC12, TUBB2B, TULP1, TXNDC5, TYRO3, TYW3, UBAP1, UBE2Z, UBXN6, UCHL1, ULK3, VAMP3, WIPI2, WNT10B, WNT7A, WNT9B, WRN, XRCC6, YY1, ZNF622, ZNF763

Column: mmc5.xlsx-h_all_v2022_1_Hs_symbols-Unnamed_463
Genes (393): ABCG4, ABL1, ADAM30, ADAMDEC1, ADCK1, ADORA3, AFDN, AGPAT5, ALKAL2, ALMS1, ALOX12, AMHR2, ANGPTL3, ANK2, ANKRD53, ANXA3, APLP1, APOA4, APOL1, APPL2, ARNT, ARPC5L, ATM, ATP13A4, ATP1A1, ATP1A2, ATP1B2, ATP6V0C, ATXN1, AVPR1A, AXIN2, AZU1, BABAM2, BAG6, BAX, BCL9L, BCO2, BMF, BRCA1, C1GALT1, CAMK2D, CAMK4, CASR, CASS4, CCL16, CCL3L3, CCNB1, CD1B, CD3E, CD4, CD40LG, CD83, CDADC1, CDC14B, CDH20, CDK5R2, CELF6, CEP68, CEP97, CHD5, CKAP5, CLIC4, CLINT1, CLOCK, CLRN1, CLSPN, CNNM1, CNOT7, CNOT8, COPS6, CPNE1, CPTP, CROT, CYP2U1, DBF4B, DCP1A, DCXR, DDX39B, DDX43, DECR2, DEFA1B, DEGS1, DGCR8, DHX58, DIP2B, DNAJA3, DOCK10, DYRK1B, EBF3, EGFL7, ELOVL3, FADS1, FBXO22, FBXW7, FEM1C, FGF18, FLRT2, FMO2, FOXA1, FOXL2, FOXN1, FSHR, FUT7, FXYD5, GABPA, GABRA5, GABRG3, GALNT18, GALR1, GBA2, GDF9, GH1, GHRL, GNAQ, GNG4, GRIN2D, H2BC12L, H3C8, HCN2, HECW2, HES1, HEYL, HIF1A, HLA-B, HLA-DOA, HMGA1, HNF4G, HOXC5, HSPA12A, HTR2A, IAPP, IFNK, IFT54, IFT57, IKBKB, IL12B, IL13RA2, IL16, IL17C, INTS1, IRAK2, IRS1, IRS2, ITGAV, ITGAX, ITGB2, ITIH3, ITPK1, ITPKB, JPH1, JUN, KALRN, KAT2A, KCNA1, KCNB1, KCNK9, KCNN2, KIF27, KIR2DL4, KLF11, KNG1, KNTC1, KRT23, LAMA1, LAMA2, LAMA5, LAMC2, LGALS1, LGALS3, LHX2, LIN7B, LITAF, LOX, LRP5, LRRC32, LYN, LYPD3, MAB21L1, MAG, MAGEA2B, MAN1C1, MAN2A1, MAP3K10, MAP6, MAPKAPK2, MAST3, MASTL, MAU2, MAZ, MBD2, MCOLN2, MCOLN3, MDM2, MEAK7, MED12, MEIS1, MEN1, MLXIPL, MMP14, MMP20, MRC1, MRGPRX1, MSL2, MSN, MTM1, MYBL1, MYC, MYOG, NCAM2, NCKAP1L, NCOR2, NDUFS7, NECAP1, NF2, NHERF1, NIN, NIPAL4, NKX2-1, NMNAT2, NOP2, NOTCH1, NOTCH2, NPFF, NPY, NR3C2, NSF, NSMCE4A, NSMF, NTSR1, NUPR1, OPA1, OR10C1, OR13H1, OR4F29, OR6J1, ORAI1, OTULIN, OXSR1, P2RY1, P2RY12, PACC1, PAK6, PAPPA, PAX6, PCDH10, PDCD4, PHLPP1, PIF1, PIK3C2B, PIK3R2, PIK3R4, PKN2, PLD2, PLXNA4, POLDIP2, PPM1D, PPP1CB, PPP2R3C, PPP3R1, PPP3R2, PRAM1, PRDX1, PREX2, PRKAA1, PRKACA, PRKAG1, PRKD2, PRKN, PRNP, PRPF6, PSEN1, PTEN, PTPN22, PTPRF, RAB11FIP5, RAB5C, RAC1, RALY, RB1CC1, RET, RGS4, RGS6, RIPK2, RND3, RNF141, RNF26, RNMT, ROCK1, RPL14, RPTOR, RRM2, RYK, SCN2A, SCN4B, SCN7A, SCNN1B, SEC13, SERINC5, SERPINA4, SGO2, SGPL1, SHARPIN, SHMT1, SHQ1, SIMC1, SIPA1L3, SIRT1, SIX1, SKIC2, SLC14A2, SLC22A17, SLC24A2, SLC26A6, SLC2A1, SLC38A1, SLC6A6, SLC8A3, SLIT3, SMAD1, SMPD3, SNAP23, SNX9, SOX4, SOX6, SP3, SPAG4, SPAG8, SPHK1, SRC, SREBF1, SRF, SRSF3, SSTR1, STIL, STING1, STX12, STX7, SULT2B1, SUPT5H, SUPT7L, TACO1, TANC2, TAS2R20, TBC1D10B, TBC1D3, TBX21, TFAP2B, TGFB3, TGFBR2, TIMP4, TKFC, TLR3, TLR4, TMEM14A, TMEM86B, TNFAIP3, TNFRSF11A, TNFRSF1B, TPBG, TPP2, TRABD2B, TRAF3, TRIM25, TRIM8, TRIML1, TRPM2, TTC19, UBAP1, UBE2K, UBR5, UBR7, UFM1, UHRF1, UQCC2, UQCR10, VAMP3, VPS25, VPS33A, VRK1, WDR70, WNT10B, WNT7B, XPA, XRCC6, ZBED1, ZBTB21, ZC3H7B, ZEB1, ZFP36L1, ZNF207, ZNF844, ZNRF1, ZP3

Column: mmc5.xlsx-h_all_v2022_1_Hs_symbols-Unnamed_464
Genes (403): ABCC10, ABHD12, ABL1, ACER3, ACTB, ADAM10, ADAM2, ADAM32, ADAMTS9, ADCY8, ADIPOQ, ADNP, ADPGK, AGO1, AKR1B1, AKR7A2, ALKAL1, ALOX15, AMBRA1, AMFR, ANGPT1, ANK3, ANKRD2, ANKRD27, ANKS4B, ANOS1, ANXA1, ANXA11, ANXA4, APOB, APP, APPL1, APRT, ARG1, ARHGAP11B, ARHGEF10, ASAP1, ATF1, ATF6, ATP1A2, ATP1A3, ATP1B3, ATP2B2, ATP6V1C1, ATXN3, AVPR1B, AXIN1, B3GNT8, BCL2L1, BCL6B, BCR, BDNF, BEST1, BEST4, BMAL1, BMP10, BMPR2, BRCC3, BTK, C3, CA6, CALM1, CALM2, CASR, CBLIF, CCL17, CCL3, CCL4, CCND3, CCNJL, CD27, CD6, CDC14A, CDC16, CDC34, CDK1, CDK19, CENATAC, CENPH, CERS2, CHCHD3, CHMP2B, CLASP2, CLDN11, CLIP3, CLOCK, CNOT2, CRTAM, CTC1, CXCL10, CXCL17, CXCR4, DDX39B, DERL2, DHH, DLGAP5, DNAAF2, DOCK8, DOLPP1, DRC4, DSCAML1, EBAG9, EEFSEC, EIF6, EPM2A, ERI1, FADS3, FANCL, FBXL20, FBXL7, FERMT1, FES, FGF16, FLRT1, FLT4, FMNL2, FNIP1, FOXA2, FOXL2, FOXP1, FUT1, FUT8, FXN, GABPA, GABRB1, GALNT18, GALP, GAPVD1, GAS6, GCNT2, GDF1, GDF2, GDI1, GET4, GLRX5, GNAT1, GNG5, GPER1, GPR142, GRIK2, H2BC11, H2BC21, HAP1, HCN1, HINT1, HLA-C, HLA-DOB, HLA-F, HOXC6, HSF1, HTR2B, HYAL2, IARS1, IFI16, IFIT1B, IFT57, IFT88, IL17A, IL17B, IL18, IL1A, IL20RB, IL21R, IMPACT, INPP5K, INSYN2A, IPPK, IRF7, ITGAM, ITGB1, ITGB3, ITIH4, JAG2, JAK2, KAT2A, KCNA2, KCNAB2, KCNC1, KCNIP2, KCTD9, KIF18A, KIF27, KIF2A, KIF3B, KIFBP, KIR3DL1, KIT, KMO, KRIT1, LAMA1, LAMA2, LAMA3, LARP6, LBP, LDLR, LDLRAP1, LEF1, LGALS3, LIMD1, LRP10, LRRC52, LRRTM2, LRSAM1, LSM1, MADCAM1, MAEL, MAGEA3, MAGEC2, MAP1S, MAP3K11, MAP3K3, MAPT, MAX, MC1R, MC4R, MCOLN3, MED31, MIDEAS, MIF, MMP15, MOBP, MORF4L2, MPDZ, MRNIP, MRPL44, MT-ND1, MTDH, MTM1, MYADM, NAP1L1, NASP, NCF1, NCK1, NECTIN3, NEDD4, NEXN, NGFR, NMI, NPAS1, NPBWR1, NPHP1, NPY, NR0B2, OAS1, ONECUT1, OR11L1, OR2I1, ORC2, P2RY4, PABPC1, PAFAH1B1, PAFAH1B2, PARS2, PBRM1, PBX1, PCSK1, PIK3C2G, PIN1, PINK1, PLEKHM1, PLIN1, PNP, POFUT2, POT1, PPAT, PPP1CC, PPP1R9B, PPP3CA, PPT1, PREPL, PRKACB, PRKAR1A, PRKD1, PRPF19, PSEN1, PSEN2, PSMB5, PTK6, PTN, PTPN2, PTPN22, PTPRJ, PXDN, RAB25, RAB38, RAC1, RALA, RANGRF, RAPGEF2, RBM8A, RETREG2, RIF1, RNF2, RNGTT, ROCK2, RTN1, RYBP, S100B, SCN1A, SCN2B, SCN8A, SCNN1D, SDC4, SEMA7A, SERPINB5, SERPING1, SETX, SGIP1, SIPA1, SIPA1L1, SKI, SLA2, SLAMF8, SLC25A28, SLC25A37, SLC2A2, SLC39A5, SLC6A13, SLC9A1, SLIRP, SMAD3, SMAD4, SNAP29, SNTG1, SOD2, SOSTDC1, SPHK2, SPI1, SPINK1, SPTBN5, SREBF1, SRI, SRP9, SST, SSTR2, ST14, STEAP2, STING1, STK3, SULT2A1, SUPT6H, SYT13, TAOK1, TAS2R50, TASOR, TENT4B, TFCP2L1, TGFB2, TGFBR1, THBS1, THBS4, TLE1, TLR3, TLR8, TMEM175, TNF, TNFRSF11A, TNFRSF1B, TNIK, TOP1, TPSAB1, TRAF5, TRAPPC13, TRIB3, TRIM21, TRIM36, TRIM54, TRIM62, TRIM72, TRIP4, TRPV2, TSC1, TSHB, TSPYL2, TTI2, TYW5, UBE2B, UQCC6, USP15, USP17L2, USP7, USP8, VAMP4, VASP, VCX3B, VENTX, VMP1, VRK2, VWC2L, WNK1, WNT10B, XPC, YTHDF3, YWHAH, ZBED3, ZDHHC3, ZDHHC8, ZFP82, ZMAT5, ZNF318, ZNF451, ZNF516, ZNF683
